Paper: PMC6270850
Source: Rummagene, which extracts columns of genes from supplementary tables. Genes are given as human symbols even where the study used another organism, and not in the table's order.

Column: molecules-19-20295.nxml--Sirtuin
Caption: sirtuins include histones as well as other cellular proteins, including the tumor suppressor p53 (**Table 1**)  Diversity of sirtuinsSIRT1SIRT2SIRT3SIRT4SIRT5SIRT6SIRT7
Genes (7): SIRT2 SIRT4 SIRT1 SIRT3 SIRT6 SIRT5 SIRT7
